Paper: PMC9178871
Gene lists read by software from the paper's tables and supplementary files (Rummagene). Names were converted to human gene symbols, whatever the organism studied; row order is not kept.

Column: 12915_2022_1338_MOESM6_ESM.xlsx-RNA-seq_mapping_PRSS_gene_fam-TPMs_are_given
Caption: standard errors are plotted. Details and source data can be found in Additional file **6**  Additional file 6. RNA-seq analyses including accession numbers and descriptions of RNA-seq datasets, transcriptomes used for mapping, and mapping results
Genes (25): PRSS41 PRSS27 PRSS57 PRSS53 PRSS37 PRSS38 PRSS12 PRSS3 PRSS23 PRSS35 PRSS21 PRSS1 PRSS16 PRSS56 PRSS36 PRSS58 PRSS55 PRSS2 PRSS51 PRSS8 PRSS22 PRSS33 PRSS48 PRSS54 PRSS50
